Gene lists read by software from the paper's tables and supplementary files (Rummagene). Names were converted to human gene symbols, whatever the organism studied; row order is not kept.

Genes (1737): SPATA25 GGA1 NR0B2 SERTAD1 MRI1 DUSP2 LMF2 MOAP1 CHPF CSPG4 JOSD2 GGA3 RSAD1 GFOD2 CHD3 TFE3 RELB SLC16A5 ILK RAVER1 MAN2C1 MEGF8 LSM4 SQSTM1 PHKG2 ZNF707 CSNK1D MARCKSL1 MARS1 TSPAN15 ATG4D FTH1 RPL8 CACNB1 ULK1 IDUA CTSD PKN1 CARD9 ECSIT CLDN15 LY6G5B SEC61B IP6K2 SART1 CLK2 IDI2 AMDHD2 MKNK2 SKIC2 RANGRF RNF215 SSNA1 PDE4A PCBP4 IRF9 ACTR1B MTG2 MTA1 SHKBP1 TAF6 ECHDC3 AIMP2 PPP1R26 H1-10 NPRL3 PPP1R14B PYCR2 SH3GLB2 POMZP3 HSPB1 SSH3 TMEM222 RECQL4 GIGYF1 TMUB2 SCRN2 KLHL36 HDHD3 SYNGR1 INPP5E IVD ACAP3 C1orf52 SUGP1 NUBP2 BIN1 MRPL12 RAI1 PTPN23 KRABD3 UBE2S TRAPPC5 SGSM3 PLXND1 RNF10 ARGLU1 MED29 ZNF414 AGRN BRD3OS GAMT EGR1 NUDT19 TEX13B GPSM1 UBTD1 ADAMTSL5 KAT8 FAM120AOS RASA3 MELTF ASIC3 KLC2 TRPT1 MCRIP1 ZNF212 BCAP31 FBXL6 INPP5J RAB5C PRRC2A DNASE1L1 ARRB2 NCOR2 H3-4 KIAA1191 VPS26B UVSSA MPV17L2 SMO KIFC2 PHPT1 CCDC120 KIF1C OXLD1 CCDC106 TRIR ANKZF1 PEPD PLCB2 GALNT2 TNFSF9 EIF6 HNRNPA0 NDUFB8 COL6A2 PDGFRB IGFBP4 GPX4 ENTPD6 UNC119 OTUD3 QSOX2 CRTC2 PHLDB3 SRRT PLEKHH3 PKDCC PNKP NISCH TMUB1 OSBPL5 NFATC4 ASL SYTL1 EME2 PRADC1 CLUH MAVS SDC4 LRRC8E CDC37 PRR22 GSDMB DDX49 DPH7 NNAT DNPH1 ENTR1 SLC2A8 C10orf62 PPAN MAP2K3 ID3 KLHL17 VAV2 AP1B1 PAK4 SLC35E2B BMP1 XYLT2 OGFR PEX6 SIDT2 RRAS GNAI2 TTYH3 ZNF579 RPTOR SLC66A1 PRR13 CLASRP BECN1 NR1H2 FADD SLC16A3 MLLT1 DRG2 LRCH4 HEXD ATP5F1D PPP6R2 TNIP2 HOXD1 UCK1 MAFF RNF207 CEP131 POU5F1B ABHD16B METRNL TOR2A GNA15 STK10 CITED4 MRPL20 KCNK4 STX11 SLC29A2 TNIP1 DELE1 KCTD5 STMN3 SREBF2 PLEKHM1 SERF2 REXO1 PHF13 MBD6 UBALD1 POLG PIAS4 AGAP3 TRIM3 ADCY6 NF2 CAMTA2 ZSCAN20 RPL30 PLXNA3 PDXK OCIAD2 ACP2 CLEC11A CDK11A RNF44 EFNB1 CDH24 FHIP1B COASY MINK1 PFDN5 PRKACA DNAH1 SLC45A3 TSPYL2 CTU2 CCDC78 EMC10 H1-4 DPP9 SLC26A6 LRPAP1 MC1R RANGAP1 CBARP TRMT1 FCGRT MAP2K2 PKIG EML3 LMBR1L GPX1 TMSB10 TRAF2 DGKQ CEBPB ITPR3 CPLANE2 GADD45GIP1 CDKN1A GOLGA8N DGKD RBP5 CORO1B RSRP1 SRSF6 NACC1 AFMID NCLN NBEAL2 SNAP47 GPR137 OR8B8 NT5DC2 C1orf115 GPAA1 CYBA UBXN6 AKIRIN1 EOLA1 IQSEC1 ERCC2 WRAP73 ING5 PHRF1 GRK5 DNASE1 ATG4B PPP1R35 SPRR2G ZDHHC18 MAP3K11 BCAM ST3GAL2 PCBP1 CAPN10 C16orf86 RPL6 MAPK13 ERCC1 SGTA MRPL52 NUTM2E FAM50A PELP1 PWWP2B LY6G6D RALGDS PFDN2 ATP5MF WIZ CFAP410 TBCB TRPM2 MIER2 GPKOW NAGS HNRNPA2B1 ATP2C2 COL18A1 WDR83OS LIN37 RABL6 NPRL2 TST PINK1 RPL36AL DIP2A YPEL3 MAP3K14 C4A FEM1A NOL3 SH3TC1 TSSC4 AEBP1 MBD3 LMNA BBLN SLC4A3 PTOV1 SNAPC4 ANKRD9 INSM2 TXNL4A PPM1M ZNF32 PUSL1 ANKRD13D SNPH TEKTIP1 STX1A SEPHS2 CARD11 HRAS SLC39A13 LDB1 POMGNT1 PLET1 TICAM1 HARS2 NDUFB7 HARS1 RCAN2 LIME1 NEURL4 TPGS1 GALE CCDC85C IER5L HELZ2 DOT1L DDX27 HMOX2 TP53TG5 RPS6KA4 PRPSAP1 KRI1 RPL18 MGRN1 FAM234A TRMT61A AMH PPP1CA NUDT22 PLA2G4B FCSK SPAG4 USP20 ARHGDIA TTC36 CLN8 MYRF BRMS1 HTRA2 SELENOO RPS28 TRIM8 PTBP1 SNX8 OR4D5 ZNF219 NDUFAF8 ST6GALNAC6 FOXD4 ACTR1A FBXL15 SIPA1 CHPF2 AGAP2 RABEP2 NT5C3B VASN KIFC3 SNX21 ANG CD37 TIMM17B MAP2K7 DBN1 POFUT2 MFAP2 ZNF598 HCFC1 MTCH1 P2RX5 ARID5A POLR3H TMEM204 UQCRQ SNRPN DYNLT4 BLVRB MRPL14 DNAJC4 MTA3 TECPR1 PRICKLE3 MZT2B IGF2BP2 GPR162 LSMEM1 CTXN1 NCDN CCT7 ZFYVE27 SLC25A28 AMPD2 TSPAN9 CLPTM1 PROSER3 HIRA JAG2 AURKAIP1 FBLIM1 ABHD17A PPARD CD320 PDAP1 MIEN1 TPRA1 CABP7 G6PD ARMH2 LHFPL1 RRBP1 TACSTD2 RPL28 H2BC5 ACIN1 LGALS2 CCAR2 PSKH1 FAM3A DLG4 CIAO3 MRNIP PPP1R13L PRPF31 ALDH16A1 KCTD17 SH3BP1 SCARF1 NUDC NDOR1 ALOX5 PKN3 RHPN1 VPS28 SPDYE21 RPL10A RPP25L ERF PET117 CDK18 ZNF865 COX5B RFXANK RBCK1 CIB1 PILRA OR4K3 HMGCL TMEM161A PPP6R1 BCAT2 AARSD1 LTBR FTL RPS6KB2 AGO2 TUBG1 STXBP2 MICALL2 R3HDM4 SLC25A1 TNPO2 ALG12 FLII CPSF1 ACAD10 COPE SNRNP70 TMEM89 DHX37 CHMP1A BSG RHOT2 NRSN2 DCTD MZF1 CXXC1 ZNF500 BET1L DDT PHETA1 PIP4P1 THAP4 SBF1 TP53I13 PYCARD ZBTB47 SRRM5 MPST AP1G2 ID1 RARA ATG2A TADA3 PPIL2 SLC4A2 PNPLA2 VASP NECAB3 LEMD2 CARS1 CHAC1 PCIF1 QTRT1 KDM5C NRBP2 ARMC6 TRMT61B IPO4 GATD3 UBC HMGN1 TWF2 SH2B1 TANGO2 TIE1 SUV39H1 DPP7 SSBP4 IKBKB DFFB PAFAH1B3 ESRRA MDP1 HAUS5 ATG16L2 ATPAF2 TBKBP1 FOXP4 NAA38 RELA CHRNA10 TRMT2A SMUG1 CDK5RAP3 ZNF581 MAP3K6 FASTK SMARCC2 POLM FBXW5 MEPCE CYBC1 WDR81 CRTC1 PLIN3 CPSF4 TMEM115 TUBGCP6 SREBF1 CNTNAP1 PIGQ LONP1 THRSP SCP2D1 PITX1 SPDYE2 NUTM2B C19orf25 SSR4 ZFTRAF1 TPCN2 OR2A1 GAS6 SPAG7 RNF187 DGCR2 BAIAP2 TSPO GPS1 CTSO PVRIG CNOT12 ULBP2 WDR73 GDPD5 CIAO2B TOR4A TGFB1 TSR3 E2F4 BACC1 EHBP1L1 NCS1 MAFK TBC1D17 BSDC1 KMT5C DEF8 AP5Z1 MTA2 ZBTB7B LZTS2 AJM1 SPATA13 WDR18 ATOH1 C1orf174 LIF SCART1 TMED4 FOS PI4KA ALS2CL TMC6 TRAF7 GPSM3 PMM1 POMT1 DENND4B RAB35 GDPD3 IRF3 NDUFS7 RPL29 FOXO4 SLX9 USP35 GFUS JUNB XPC TYK2 HOXB2 CTSK CD82 OR52I2 OAZ1 NAGLU YIF1B ZNF687 PDHA1 KPTN TUSC2 BTBD19 RRP7A SPOUT1 RPLP1 NELFB TAS2R41 TRAPPC14 PDRG1 LIMK2 OR7G3 ORMDL3 MRPL38 EOLA2 IER2 SENP3 EIF5A HDAC10 ISYNA1 ARFRP1 TMEM184B ULK3 FYRD1 ANAPC2 YJU2 SYNGR2 NAA40 SSU72 ZBTB17 MICALL1 ITPKC MRPL28 AP2A1 BUD31 OSCAR CTNS DCAF15 CHST2 GRK6 RPS21 PLBD2 RELT TMEM160 PLXNB2 IGFN1 ANO8 ZNF703 YARS1 MRPL55 BORCS8 TMEM219 NSMF LAMB2 FAM53B PTDSS2 WDR90 KDM4B COMMD5 RPL24 WHRN GMEB2 AKAP8L POLR2E TOM1 RNF166 OR8H1 PLK3 NCKAP5L PHF1 TUBG2 MYPOP TFPT ZYX NOXO1 DGKA PCNX3 SH2D5 PKD1 BICRA PNPLA3 MYO9B YBX1 FAM193B UBE2M NICN1 RAB5IF TOLLIP KIF7 FGFBP2 CBLL2 RGL2 IDH3G RPL31 GGT7 MAP4K2 PREB NAT9 TM7SF2 SELENOH PCYT2 COPS9 PACS2 ABRACL FURIN JMJD7-PLA2G4B EIF3G MARK4 UNC45A RPS9 LRFN4 OR2T8 TCF3 PIN1 SLC25A22 ZNF133 PPP2R5B MSS51 NPDC1 SLC25A39 NOP14 GPR108 CLTB SAT2 SGSM2 RBM6 EXOC7 PALD1 MST1 TRIM11 ATXN7L2 TAOK2 SPATA20 TNFRSF25 SNAPIN CYB5R1 PRKRIP1 AQP12B SPNS1 CTTN OGFOD2 TRADD FUOM TRIM65 HGH1 GTF2IRD1 ZNF728 AP2A2 ACADVL PIP5K1C DXO CCDC124 ARHGEF18 MMP23B ZC3H12A BANP TNRC18 LRFN3 PIEZO1 VMAC STK11 RING1 ATAD3B ARVCF BAP1 R3HCC1 DCTN1 DUS3L MICOS13 STARD3 EP400 GOLGA8A TRABD TMEM141 SLC7A5 RPUSD1 TOMM40 ATP6V0D1 PGD HMBS RAD23A NAT14 ABCD1 CAPN15 CSNK1G2 AACS HTR1A TOP3B SCAMP4 PPP1R9B PWWP3A CHCHD2 MROH1 CUEDC1 DGKZ HMCES ARSA TMEM52 HIP1R ZMIZ2 MAPK11 DGAT1 THAP11 RPS8 SLC27A4 ADAM15 TBXA2R ARHGEF10L GCHFR OTUB1 ATP6V0C RPLP2 ZNF335 MAPK3 PPM1F NDUFS8 CAVIN1 SERHL2 TRPM4 SF3A2 CAMK1 D2HGDH SCAF1 CCDC9B STRN4 CCDC22 GOLGA2 VEGFB EMD PORCN H2AX CTDNEP1 KRTCAP2 LPAR2 KLHL26 KDM6B MIB2 CEP164 INF2 JMJD4 RNASEK NFKBIE AKR7L COX8A AP1M1 DOCK6 P3H4 MED12 PCDHGA7 RAB15 APEH IFT140 PLPPR2 PDLIM7 RGS10 SURF6 MEN1 PHLDA2 YJU2B SPPL2B RNF40 TMEM259 RPL41 STK11IP DVL3 RPS27 AGPAT2 MAEA CARD10 IRAK1 STH UBALD2 FBXW9 BRI3 TSLIG3C MIGA2 SLC12A4 ACAA1 BCL2L12 ANGPTL8 LAMA5 NR2F6 APRT DEDD2 NARF NPTX2 TRIM56 PLEC MGAT4B ZSWIM8 ZMYND19 PYM1 NAA10 AXIN1 PLSCR3 PPM1G POLR2L BRAT1 TIMM44 AHDC1 GCDH SACK1G TRIM74 PLCB3 CDC34 MICAL1 ALYREF USP19 SLC29A4 NKX2-1 ASPSCR1 AARS2 GNB2 SARDH REPIN1 HGS CC2D1B DNM1 CLK3 STK25 TBC1D9B PPP1R37 MYDGF PPP1R16A PAXX EHD3 CC2D1A RPL11 UBA52 MRPS26 MAP7D1 WRNIP1 PCED1A TINAGL1 MIDN PDPK1 GNRH1 PEX14 HDAC3 TSPAN4 C1orf159 RNF31 SLC66A2 RNF123 RNASEH2C LPIN3 THOP1 LAT2 TNFRSF12A BAG6 ADAMTSL4 NFKB2 RBM10 RBM17 ZC3H3 SHISA5 C22orf15 SHARPIN TNK2 RPS19 ARRDC1 ZNF844 ENGASE MAU2 ELP6 PLEKHG4 ANTKMT RPL36 ZNF444 BCAR1 ADAMTS7 ZNF622 SLC38A12 FBRS RPP25 RHBDD3 CCDC57 PC ZFP36 UCN JUND PRKD2 PRR14 NME3 FAAP100 NT5C INAFM1 SPG7 ZDHHC8 CARM1 RPS24 PPP1R12C ADRA2C CALM3 ABCC10 VPS51 DNAJB2 EIF4A1 ANKRD52 PRR12 TONSL PBXIP1 SMG5 CAPN1 LENG8 CYB561D2 SDF4 ZNF276 RAB24 HSF4 PLEKHM2 SF3B5 SLC2A11 PXN IL11 SPRN MRAP MAPK12 RPL7A ADGRB2 RPL35A ARAP3 AGTRAP WDR6 CCDC142 PNPLA6 FCHSD1 NECAP2 TTC23 MYO18A ZNF786 SCAND1 ACOT8 PILRB MYH7B SNX12 LSM10 CDC42EP1 PFKFB3 SUPT5H COX4I1 MIIP SIRT7 IRF2BP1 CHRNE TRPV2 CTDSP2 PMPCA XAB2 GLIS2 MBD3L1 LCE3A INTS11 NDUFA3 TMEM94 IQCC DUS1L USP21 SPINDOC ZNF764 GLYCTK GAK CENPT SHANK1 MAFG FHOD1 DNASE1L2 MICA DEF6 AP2S1 GTF3C1 SYNPO MTG1 MSTO1 JTB C10orf95 USF2 CUEDC2 SRSF5 RNPEPL1 PRR15L IRF5 POLR2H PGA3 EXOC3 RHOXF2 CRIP2 NICOL1 UPF1 TCF25 PEF1 UBE2L6 TIMM23B SURF2 SEMA3B BAX POLL NFE2L1 ZBTB48 RPS16 OSBPL7 BIK NDUFA7 GPR3 ZNF282 FKBP8 SELENOW SORBS3 HOXD4 PNMA1 CEBPA PANK4 PRR7 HSPG2 SLC75A1 NOC4L LTB4R LRWD1 EIF4H RALY TAF11 DLGAP4 NCBP2AS2 GRHPR MVD TMEM175 PYGB TLE5 CBS TBC1D22A RAB3D A4GALT KRT8 CNOT3 IRF7 DECR2 RPL23 DAGLB UQCRFS1 INPPL1 PSMB8 EXOSC6 FAM219A P3H3 ZNF653 MAP1S ARL8A LTBP4 GOLGA3 AP5B1 S100A13 ASB6 SERTAD3 RPS18 MOCS1 GRINA OVGP1 TMEM14C CIRBP BIN3 ABCD4 KCNN4 GUK1 LYPLA2 UBA7 SP5 KLHL25 EPS8L2 DHX30 MXD4 SLC33A2 MRPL51 BRSK1 TMEM129 DMPK NME4 TMEM120B IGFALS REEP6 DVL1 CAPG SLC25A27 MFSD12 KCNE5 UCKL1 FADS3 RTL8C ATAD3A TIMM8B ZNF524 TJAP1 PLXNB1 CIC TIMM13 CCDC85B NHSL3 WDR74 STAT2 LTBP3 OSBPL2 PXDC1 NOSIP MYO1C DMWD RPLP0 PLD2 PUF60 CERCAM KLF16 FSCN1 CAPN5 H1-7 GATD1 NCKIPSD POLRMT PABPC1L HMG20B INO80E PCDHB15 PTMS ABTB1 NAXD WASHC1 KXD1 GIPC1 METTL26 PIGG CLCN7 PRKCSH ST6GALNAC4 SPATA2L RAC3 MAMDC4 MCM3AP APBA3 TSR2 MAPKBP1 CDK16 B3GAT3 TMED9 FLCN RFNG USF1 TAX1BP3 RANBP10 FBRSL1 CABIN1 LSS S1PR2 MATCAP1 URM1 MAPK8IP3 LONRF3 MOB2 MRPL54 HNRNPDL EVPLL PLCD3 RHBDF1 ARFGAP1 TRIP10 GDI1 GABBR1 SCRIB STX4 PGGHG GRWD1 SCARF2 STUB1 RCE1 TSPAN33 ARHGAP45 PLEKHN1 TSC2 TSC22D4 EDC4 TMEM132A PYGO2 ERBB2 PCOLCE IL17RC FLOT1 ADAT3 URB1 RPL27 TMEM250 ASAP3 VPS9D1 ZNF76 TACO1 ACADS WDTC1 NUDT14 WDR24 GBA2 TBL3 VPS37C ARFGAP2 LMAN2 TNFRSF13C MUS81 CROCC ABCB8 PGLS MAF1 ABCA7 TCIRG1 DTX2 TMEM240 CIMIP1 COQ4 PGP TEDC1 CPTP ELL BOD1 ZER1 ARAP1 BCL2L2-PABPN1 BCKDHA PLXNB3 RAB40C CDK10 PITPNM1 LLGL1 CCDC137 SHB ZGPAT ZNF420 ABCF1 FASN SIRT6 ZNF787 OR52B2 GAA CHERP NUDT7 BORCS8-MEF2B SPHK1 MED25 SRA1 TKT RPS15 OR2A42 EEF2 DNMT3A NELFA ADGRL1 PPDPF MZT2A CYTH2 CMPK2 TMEM54 EHD1 CAPN3 VARS1 LDHD APMAP USB1 SLC50A1 MED15 SNRPD3 SHANK3 CDK9 SLC38A10 SAFB MLF2 CTIF CACNB3 CCS AKT1 FAM20C SLC39A1 PTGES2 DAPK3 OR9A2 MPG SLC27A1 ZMYM3 ACCS UROS GIT1 ZNF57 ECHS1 MOB3A ZNF628 LSM7 TMEM44 TBC1D13 CRELD2 BTBD2 SH3GL1 MMP21 FAAP20 RPS29 CLCN6 PLEKHG5 STAT6 GLTPD2 NDUFV1 ARPC4 GRIPAP1 ZNF385A IFRD2 COPRS EPN1 TEPSIN SH3BP2 PRPF3 TMEM225B NIBAN2 TEF ARHGEF17 GPAT4 LZTR1 CRYGS APOL2 B4GALT2 STK40 EXD3 BAK1 RPL37 COX6B1 SLC26A11 RNF113A GSDMD SIN3B CNN2 DDX5 TNFAIP2 SLC2A6 CARD19 HSF1 SNED1 CYB561A3 TMEM9 SGSH MLXIP TAF1C ZNF316 METTL23 ZBTB45 B4GALT7 GNPTG PPP1R27 TMEM201 HCFC1R1 ZNF512B NAPA CXCL2 ADAMTS10 EIF4E2 HOMER3 MCRIP2 MED16 SPEG LDOC1 TEAD3 RTL10 SBNO2 DDX39A E4F1 RHOC DNM2 TPM2 ELOF1 EEF1D IP6K1 STX1B RAB11B GYS1 ZHX1-C8orf76 UNKL SMARCA4 CCNL2 FKBP10 PET100 PDLIM4 SCYL1 ANXA11 ABCA2 MTHFS PQBP1 LURAP1 NLGN2 PLEKHG3 OPLAH LRRC14 CSNK1E PLEKHJ1 INTS1 CACTIN ISG15 CHFR TMEM120A RNF126 SLC35H1 SLFNL1 ATXN7L3 ILRUN CPLX1 IER3 TIPE1 CHAD GRK2 RHOF BABAM1 TELO2 NDUFB10 KCTD13 PAQR7 AKR7A2 WDR13 CFAP20 FLNC RAB11FIP5 LRRC45 MAP3K10 SDHAF1 SUN2 P3H1 ZSWIM4 PIH1D1 CDK2AP1 POLDIP3 YDJC GNA11 ERV3-1 RBM19 GSTT2 OR6X1 NOXA1 RPL27A TAFAZZIN FZR1 PFKL ARHGEF1 ZNF3 FIS1 AKT2 PPP4C DNAJC5 SEPTIN9 RAB11FIP3 CFL1 EDF1 ACSF2 NUDT16L1 HAGHL FPGS TSPYL1 MRC2 FBXL19 TOM1L2 ABHD8 CEP170B GRIN2D TOMM20L FBXO41 MAP3K12 HPCAL1 DCAF11 PMCH FHIP2B DNAJC17 DOK1 SYDE1 HDGFL2 BRK1 PBX2 METTL25B PIDD1 RPS11 CYB5R3 HSBP1L1 DRAP1 DET1 POLR2J B4GALT3 PTK7 PHKA2 UNC93B1 OMP SAT1 GGT1 ADIG CBX6 KLHDC4 FLAD1 MIEF2 CDKN2D DDA1 ARL16 RHOD TFB1M ATP13A1 DDX51 ETNK2 ANKS3 ASPHD2 FAM219B RAC2 UBE2O NCAPH2 UAP1L1 SPTAN1 PRPH2 LAMTOR2 SLC2A4RG BRD1 SMIM32 UBE2J2 UBXN11 PABPN1 IMPDH1 CTDSP1 VCP ZNF358 FRMD8
Column: 41467_2022_34042_MOESM6_ESM.xlsx-2472_RIP-seq_targets-Unnamed_1
Caption: In order to identify functional target candidates involved in ovarian cancer progression, we integrated BUD**3**  Supplementary Data 3

Genes (1274): SLC16A3 PPDPF NUDC AKR7A2 HDHD3 RPL36AL PFKFB3 SEPTIN9 FLII SLC16A5 MRPL55 RNF166 METTL26 SIPA1 PLCD3 FAM193B HTRA2 MYRF MRPL51 GRK2 SLC27A4 TIE1 ERCC1 RPS27 FAM219A PANK4 LTBP3 COX5B AP2A2 IVD JOSD2 TMEM160 PNPLA2 COPE SPAG4 CRTC2 SMARCC2 RPL6 REXO1 KRABD3 NR2F6 SLC38A10 BABAM1 RPLP2 PELP1 POFUT2 CTXN1 IGF2BP2 ZHX1-C8orf76 MLLT1 MARK4 BMP1 NBEAL2 B4GALT7 PKN3 PIGQ SLC25A27 DDX49 SDC4 AP1M1 TSR2 KRT8 ZFYVE27 ITPR3 SNAPIN BRAT1 EME2 MTA1 GNAI2 CLUH TBL3 ATAD3A S100A13 ASIC3 LMNA LPIN3 CDK16 ANKZF1 GNB2 CARD10 SRRM5 ADAT3 CSNK1D CALM3 RELB NHSL3 TRABD MAP3K14 UBA52 RTL8C EIF5A RNASEH2C CLCN6 PLEKHJ1 DCAF11 NAGS METRNL TBC1D9B MRNIP MAPK13 ARSA STUB1 CFAP20 RPL37 SMUG1 RSRP1 SYNPO CACNB1 PFKL RAB35 POLR2H TSR3 TWF2 INTS11 GYS1 WDR73 TUBG2 NCLN KCTD5 IGFN1 PPP1R14B DNAJC17 GPKOW DCTD POLR2E MOB2 DGKZ HMBS HSBP1L1 TMEM129 CCDC106 FLCN PYGO2 ZNF687 MICAL1 UBXN6 GRWD1 CNTNAP1 RING1 FASN PGGHG LEMD2 ACAA1 RCE1 CAMK1 CC2D1B PLEKHG4 MAVS HELZ2 GGA3 AACS SH3TC1 SLC29A4 YBX1 MSS51 TOMM40 BAP1 ALS2CL TNFRSF12A CDH24 YJU2 EXOC7 LIME1 MIGA2 EIF6 DCTN1 MAPK11 KRTCAP2 IRAK1 DDX39A MRPL20 WHRN UNC119 COMMD5 BRD1 TST FYRD1 TOM1 ING5 SPTAN1 SACK1G MFAP2 HIP1R LY6G5B ATG4D INO80E INTS1 IER2 ATXN7L3 RPLP1 PDAP1 LONRF3 RAC2 LAMTOR2 USP19 RPL36 ZGPAT ZNF579 SMARCA4 GPR162 SREBF1 HOXB2 DEF8 USP21 SELENOH PNKP INF2 EIF4E2 RPLP0 TMEM132A KLHL36 PRKRIP1 SAFB PCBP4 SYNGR2 CPSF4 ACIN1 WRNIP1 SSH3 SRA1 VPS37C OXLD1 POLR3H IRF2BP1 WASHC1 UBC C1orf52 DGKA MAP2K2 CC2D1A ENGASE ERBB2 SNX8 FURIN TOMM20L CNOT3 AEBP1 NOXO1 HRAS STK10 PGLS DOCK6 PUF60 MEGF8 DECR2 P3H3 TSPYL2 LLGL1 SRRT MYPOP BSDC1 PCED1A CDK11A G6PD SMIM32 CORO1B PRR14 PABPC1L PPP1R12C PFDN5 CARD11 SH2B1 TRIM56 EML3 DNASE1L1 PRPF3 PLK3 GNA15 AP2S1 OTUD3 UBE2S SNAPC4 TMEM184B CAPN10 SARDH RPL31 PREB TSSC4 CHERP RALGDS BECN1 TBKBP1 CYB561D2 ACOT8 FBXL6 HMGCL GRHPR HCFC1R1 ABCB8 SPAG7 SLC50A1 OCIAD2 GPR137 RBM6 ZNF414 ARGLU1 RTL10 RANGAP1 PWWP3A NDUFAF8 LSMEM1 PYGB SPATA20 SGSH C1orf174 CBX6 RFXANK PPP1R9B ZNF335 AKAP8L PIEZO1 SNAP47 LTB4R MBD6 RPS6KB2 MED16 ARFGAP1 ORMDL3 STRN4 KCTD13 USP35 XYLT2 DOK1 NDUFS8 SHKBP1 CARD9 ATAD3B CAPG TJAP1 TMEM94 RNF126 GTF3C1 COL6A2 KDM5C MMP21 MYDGF TMSB10 NEURL4 MICALL2 PABPN1 COQ4 TOLLIP RPS24 HDAC10 ZNF581 GPSM1 CEP164 PPIL2 GALNT2 CDK18 DNAJC4 CLEC11A SCRIB TUBG1 CAMTA2 KCNN4 R3HCC1 SURF6 TMEM175 MICA LMAN2 SLC25A1 TRIM3 ATG16L2 GPX4 RANBP10 CEBPB SORBS3 DAPK3 RAB5C CCDC57 SERF2 DPH7 AP5Z1 RPS15 PRICKLE3 NAT14 UBE2J2 POLR2L DPP9 ASPHD2 LMF2 CCDC85B JUND IFRD2 BSG PNPLA6 TAF1C RPL23 TFPT RGS10 CLK2 DEDD2 USF1 SERTAD1 TOM1L2 FCHSD1 LDOC1 MPG PIP4P1 ABCA7 EDF1 SPATA13 HNRNPDL FADD PDLIM4 DNPH1 PLD2 POLM SH3BP2 SYTL1 TAF6 MAFF CYBC1 ARAP3 MMP23B AGPAT2 BRI3 FADS3 STK11IP SYNGR1 PLXNB2 HNRNPA0 RPL11 TMEM259 PLEKHM1 AJM1 GPR3 USF2 AP1G2 EPN1 GRINA KDM6B GIT1 CDK10 SLC45A3 IL11 HDAC3 NDUFB8 CTTN ARRB2 TFE3 CITED4 ZNF598 FKBP10 LTBP4 BCAM BCAP31 PBXIP1 RRP7A APMAP PAXX PCBP1 ATP5F1D TNIP2 ZNF512B ADAM15 CABP7 OSBPL2 PRKD2 FRMD8 PCIF1 GAA PXDC1 KIAA1191 CROCC TNFRSF25 SUN2 ADAMTS7 CAPN1 FTL PRRC2A ALYREF MFSD12 SCAND1 TKT ACADS PLEC TEF NDUFV1 TMUB2 GOLGA2 RPS16 TRMT1 NUDT22 OSCAR RPP25L RHBDF1 NECAP2 ARPC4 SCARF2 MARCKSL1 MOCS1 TRAPPC5 TOR4A RABL6 SLC33A2 OTUB1 EIF3G EPS8L2 NUDT16L1 TRMT61B NME3 TNK2 INPPL1 AKT1 ACTR1B B3GAT3 MAP4K2 RPS19 PIAS4 PLEKHH3 DNMT3A CSPG4 ANGPTL8 TMEM141 MAU2 DLGAP4 CAVIN1 RSAD1 ZNF707 CHPF BCL2L12 FAAP20 TMEM240 HMOX2 VASP GPAT4 SCAF1 ZDHHC8 SBF1 NF2 ZBTB48 PTK7 TONSL SAT1 CHFR NAA38 FLNC RPL24 APBA3 CPLX1 TMEM120A SLC2A6 PDGFRB AFMID SLC35E2B RGL2 FPGS TPCN2 PPARD WDR18 AGRN C4A RPS21 TOP3B MCM3AP RBCK1 PLXNB1 RELT PPP1R16A GAS6 CRIP2 NR1H2 CCNL2 SSNA1 SRSF6 MXD4 MTG1 SEC61B RAB24 VPS51 MVD AXIN1 RPL30 BTBD19 MAP1S ESRRA HMGN1 SNX21 PILRB PPP6R1 SPPL2B RPL28 CFAP410 ANXA11 TEAD3 PPP1R26 UBALD1 HOMER3 PLXND1 SAT2 ZNF219 CBARP MCRIP1 ELL NPDC1 ZMYM3 PLEKHG3 PRPF31 SLC4A2 STAT6 CARM1 OSBPL5 HAUS5 SH3GLB2 LDB1 GRIPAP1 TNPO2 ZMYND19 BAK1 ZC3H3 FUOM TELO2 GGT7 NLGN2 ZFP36 AMH ZER1 TMEM9 DELE1 ULK3 TRAF7 TSPAN15 ABTB1 ATP6V0C RPS18 CCDC137 MOAP1 OMP BAG6 CRELD2 NDUFS7 PLCB3 RECQL4 LAMB2 MAP3K10 SKIC2 SLC26A11 UPF1 MUS81 CCS TP53I13 WRAP73 PKN1 LENG8 BRSK1 PHRF1 TMEM44 DUS3L TECPR1 TSC2 DIP2A PHLDA2 CCDC9B OAZ1 ACSF2 OGFOD2 TSPAN4 TMEM120B SPOUT1 HSPB1 KLHL17 ANKRD13D MIDN MAP3K12 ZBTB7B CCDC124 MGAT4B ANAPC2 PCNX3 SPINDOC NCKIPSD NDUFA3 ZSWIM8 CDC34 ARL8A STH SH3BP1 HSPG2 SCYL1 LZTS2 QTRT1 FAM3A TBC1D13 ARHGAP45 EEF1D YPEL3 XPC MAP2K3 EXOC3 CIC PHKA2 GSDMB PTMS LSS RBM10 CDK9 PKIG TCF25 PLEKHG5 MIIP TUBGCP6 CHRNA10 PGP MC1R GOLGA8A PPP4C JUNB FCSK MYO1C FAM120AOS PYM1 SGSM3 LIF LIN37 MRC2 MELTF CUEDC1 MATCAP1 COPRS ABCD4 APOL2 WDR74 MRPL12 UCN NT5C3B KCNE5 PBX2 MRPS26 ABCD1 TM7SF2 RBM17 SCRN2 P3H1 DVL3 TACO1 THAP11 CSNK1G2 CLDN15 PTBP1 PPP1R35 TPRA1 ATG4B SLC2A4RG PTDSS2 GRIN2D B4GALT3 TMUB1 ZNF385A GIGYF1 SYDE1 HDGFL2 PRR12 STK11 POLG PIDD1 NIBAN2 AGO2 NT5C ZBTB47 GGA1 MLXIP LSM10 TMEM89 PTPN23 LRRC14 ARL16 CD320 CACTIN SH2D5 NARF BANP RNF44 PDRG1 RPL27A MKNK2 ST6GALNAC4 R3HDM4 CIB1 ATPAF2 VASN RPS28 FBXW5 KIFC3 CYBA PLSCR3 PIH1D1 IGFBP4 SPEG SCARF1 PGD WDR6 PNPLA3 SLC2A8 PAK4 RHOC POMT1 THOP1 TIMM44 MAFG SPG7 TTYH3 SLC66A1 KDM4B TMEM161A LTBR SRSF5 GSDMD FLOT1 HAGHL MDP1 ASPSCR1 TICAM1 DEF6 REPIN1 CCAR2 BIN1 USP20 NCDN SLC39A13 TYK2 STK40 TBC1D22A PRKACA TMEM219 SLC38A12 TNRC18 TNFAIP2 ADIG MTG2 LYPLA2 BAX RELA MTCH1 PPM1F NAGLU ZNF764 HMCES NCBP2AS2 GDPD3 CAPN3 GFOD2 SLC25A22 KCTD17 ATP13A1 SNX12 DRG2 BCAR1 POLR2J CSNK1E CIAO3 FTH1 TMED4 TUSC2 POU5F1B TOR2A AMPD2 RPS9 IKBKB VCP KMT5C ADGRL1 RPL10A GPX1 ZNF622 SLC75A1 GRK5 UNC93B1 FAM50A PLIN3 WDR83OS PLPPR2 AKT2 DPP7 PUSL1 TNFSF9 SLC25A28 EHBP1L1 B4GALT2 DNASE1 SHB NELFB SLC35H1 KIF7 CHPF2 SNRNP70 ANKRD52 TGFB1 RHOT2 RBM19 BRD3OS RPS29 AARSD1 GNRH1 LRPAP1 SGSM2 ANKS3 DAGLB NAT9 UCK1 CXCL2 KLHDC4 MRI1 CHD3 SIRT7 TMED9 TRPV2 CLASRP MAN2C1 ARID5A ZNF500 SPATA2L MEN1 NDOR1 AHDC1 NOP14 NFKBIE INSM2 ZNF212 HMG20B CHAC1 SMG5 ST3GAL2 PACS2 MST1 ASB6 MTA2 MAP7D1 SPHK1 TXNL4A DENND4B IER5L ZYX DNAJC5 PEX6 SART1 LIMK2 CDK5RAP3 PET117 NAA40 ZMIZ2 TSPO PDHA1 MED12 LSM7 EFNB1 CLTB FKBP8 KRI1 NFATC4 CTSD GBA2 CACNB3 PHLDB3 SBNO2 BRMS1 APEH DNAJB2 PTOV1 LZTR1 ZSWIM4 CCT7 LAMA5 AURKAIP1 PRR13 NT5DC2 SGTA UBE2M CDK2AP1 FASTK AARS2 FHOD1 PDXK VPS28 CLPTM1 NOSIP PDLIM7 IRF9 EDC4 NCKAP5L PILRA MROH1 RPL41 DNM1 SDF4 MAPKBP1 TBCB PITPNM1 CPLANE2 GABBR1 PPP6R2 DUS1L NUDT14 D2HGDH TAOK2 MIB2 NFKB2 SQSTM1 CHMP1A SUGP1 MICALL1 STX1B MAP2K7 ACTR1A MAF1 HGS UVSSA AMDHD2 NAA10 EIF4H FBLIM1 RAD23A ZFTRAF1 PVRIG DOT1L OSBPL7 ZNF444 ABHD17A RABEP2 KXD1 RNF187 GIPC1 VEGFB NFE2L1 SLC26A6 GOLGA3 TAF11 TCIRG1 CABIN1 PLCB2 IQSEC1 ULK1 RHBDD3 RNF123 TRIP10 LRFN4 MIER2 SIRT6 PPP1R37 IP6K1 BTBD2 RAB11FIP3 SLC29A2 EGR1 PPP1CA UNKL ADAMTSL5 WIZ RPUSD1 SIN3B PHF1 CFL1 ARHGDIA WDR81 PLBD2 STX4 CDKN1A SLC12A4 RAVER1 ZNF276 NOC4L MED25 GAK DMPK CHST2 SLFNL1 GUK1 ANKRD9 LSM4 COASY ATP5MF FAM20C PHKG2 PPP1R13L DDX5 P3H4 CARD19 CERCAM SLC4A3 MAPK12 FIS1 PYCR2 IRF3 SELENOO GDI1 STK25 TRPT1 CYTH2 PET100 STMN3 ERCC2 PLXNA3 POLRMT SLC27A1 CLCN7 ST6GALNAC6 CNOT12 ARHGEF18 TINAGL1 HIRA MRPL28 TIMM13 DNAH1 ATXN7L2 OPLAH ABCF1 TRIM11 GATD1 DBN1 ASL CCDC142 TLE5 CRYGS UBXN11 TEPSIN SHARPIN TNIP1 DRAP1 TRIR DGKD RAB40C ATG2A PIP5K1C RARA CTU2 DNASE1L2 CHCHD2 KLC2 RPL27 LONP1 CD82 DDA1 DLG4 TMC6 NAXD AKIRIN1 CHAD RNASEK CIAO2B PQBP1 ILK ZNF282 NDUFA7 POLL SELENOW HNRNPA2B1 QSOX2 TAX1BP3 ZC3H12A RASA3 NRBP2 BAIAP2 MOB3A NNAT CEP131 BCAT2 ARAP1 DHX37 NDUFB7 TCF3 PTGES2 FOS RFNG TMEM222 DGKQ MTA3 TSC22D4 NCOR2 UBE2O SURF2 MAP3K11 DGAT1 UCKL1 NISCH UROS RNF40 UBALD2 NOL3 EMD IL17RC INPP5E HCFC1 KIF1C ZNF316 WDR13 FZR1 RHOF LAT2 GPAA1 RNF10 GTF2IRD1 ARHGEF1 COX8A PIGG SHISA5 FAM219B MRPL52 ZBTB17 PNMA1 RRAS E2F4 TMEM201 NSMF FBXL19 DDX51 ARFGAP2 ERF MLF2 CLK3 MAMDC4 EP400 TTC36 GDPD5 XAB2 TRPM4 PALD1 POMGNT1 FSCN1 ISYNA1 USB1 FAAP100 ILRUN MRPL38 RRBP1 SLC25A39 PPP1R27 GALE BET1L EXOSC6 GPS1 TPM2 HSF1 TSLIG3C UQCRQ VPS26B SPRN JTB GNPTG TRIM8 SSU72 MED15 STAT2 COX4I1 LMBR1L TRIM65 RPL35A RPS11 RNF31 PCYT2 GRK6 KIFC2 IRF7 PRPH2 JMJD7-PLA2G4B SSR4 APRT PPP2R5B SLC7A5 PSMB8 METTL23 MYO18A FBRS MICOS13 UNC45A TMEM14C PMPCA MZF1 NAPA GNA11 CTSK AGAP3 INAFM1 RPL29
Column: 41467_2022_34042_MOESM6_ESM.xlsx-1394_SpyCLIP_RIP-Unnamed_2
Caption: In order to identify functional target candidates involved in ovarian cancer progression, we integrated BUD**3**  Supplementary Data 3

Genes (312): ARL16 MICAL1 BMP1 EXOC7 GGA1 CCDC57 E2F4 GPR162 VPS28 DUS3L MAMDC4 FBLIM1 NEURL4 TNIP1 TRMT1 MBD6 POLM STAT6 FBXL6 EEF1D METTL26 RPS19 TJAP1 DNMT3A STK40 RASA3 RSRP1 ZNF598 FASTK ACAA1 ADAM15 CACTIN TPCN2 POLL PPM1F DMPK SLC35E2B ZMYM3 TOLLIP NSMF NCKAP5L LTBP4 CDK5RAP3 CTTN SPAG4 TMEM44 KIAA1191 MAN2C1 FAM193B PCBP4 TNFAIP2 CARD19 PDLIM7 GIGYF1 STK25 NAA40 AFMID PLSCR3 TMEM94 RBCK1 MROH1 ATG16L2 PNPLA6 BECN1 APRT ST6GALNAC4 BSDC1 ABTB1 BAX REPIN1 UROS CDK16 SLC26A6 MATCAP1 DDX5 ZSWIM8 TNFRSF25 DEF8 TUBGCP6 HCFC1R1 FAAP20 TMEM120A MED15 DNASE1 SORBS3 TRPT1 IFRD2 ARFGAP1 SAT1 HMGN1 D2HGDH GUK1 ARPC4 FCSK DVL3 ARFGAP2 CLK3 TMEM161A WDR73 ERCC1 TOR2A EP400 PFDN5 MEN1 ABCB8 BTBD19 DEDD2 SRSF5 BCAT2 KDM4B SSH3 UNKL CEP164 PLEKHH3 HMBS IGFN1 PTBP1 UBXN11 ALS2CL ANKS3 LONRF3 NUDT22 EIF4E2 SCRIB STUB1 ATG4B TNRC18 HMG20B AP1G2 SYNGR2 PIGG MFSD12 RALGDS DPP7 EIF5A RABL6 DGKA SPHK1 ARSA MRNIP TMUB2 KRI1 TMEM175 ABCD4 OCIAD2 SPATA13 POLG APBA3 IRF7 EME2 KIFC3 HELZ2 MOB3A SPG7 DRG2 DIP2A EML3 MLXIP TBC1D13 RANBP10 PLD2 HAGHL VPS51 FBXW5 SCARF2 PTGES2 MEGF8 PAK4 FADS3 RPS6KB2 UBA52 PIDD1 CDK10 RHOC P3H1 PRR12 ZFYVE27 TSC2 LAT2 RHOT2 GBA2 RPL10A JTB LMBR1L TFE3 MGAT4B CIC ARAP3 SGSM2 STAT2 DCAF11 MAPK12 SLC75A1 SUGP1 CYBC1 RHBDD3 GAA PILRB TRPM4 ZMIZ2 TBC1D22A WDR13 TNK2 HNRNPA2B1 MTCH1 AKAP8L GATD1 CUEDC1 MTA1 PYM1 TINAGL1 AHDC1 PPP6R2 ARRB2 ANKRD9 CDKN1A PITPNM1 PNKP RPS24 CACNB3 NAT9 GGA3 GPR137 OGFOD2 SIRT6 KLHDC4 MIIP DCTD TSPAN4 APEH ACIN1 NT5C NCOR2 SIN3B AGAP3 SLC50A1 SLC38A12 MIGA2 BCL2L12 ATP13A1 IRAK1 GRHPR JMJD7-PLA2G4B PABPC1L KRT8 ST3GAL2 TRIM3 UBE2J2 MAPK13 ZBTB7B LLGL1 ST6GALNAC6 PNPLA2 SLC2A8 CBARP NFATC4 FBRS TAF6 CHD3 GSDMB GPS1 KCTD17 HTRA2 CCNL2 SHKBP1 SLC25A22 TMEM141 MRPL52 DDX51 POFUT2 ZBTB17 MRPL55 MIB2 POMT1 ATPAF2 PLEKHG3 FRMD8 FAM219B SREBF1 ATG4D RPS15 IKBKB GTF3C1 TAF1C CALM3 TEPSIN USP21 ACOT8 RAD23A ADAMTSL5 RANGAP1 GIPC1 RPL23 NME3 MAP4K2 BANP TCF3 HDAC10 CAMTA2 HRAS NOSIP FAM3A PPP1R16A MICALL2 USF2 DGAT1 PUF60 NDUFS8 CDK11A CCDC9B FAAP100 ANXA11
Column: 41467_2022_34042_MOESM6_ESM.xlsx-317_Overlap_targets-Supplementary_Data_3_Target_genes_of_BUD31
Caption: In order to identify functional target candidates involved in ovarian cancer progression, we integrated BUD**3**  Supplementary Data 3

Genes (22): ZSWIM8 ARL16 DCTD POFUT2 SLC50A1 POMT1 BCL2L12 IRAK1 BAX FAM193B TAF6 TMUB2 BMP1 MRPL55 EXOC7 ALS2CL ARSA RBCK1 HCFC1R1 PILRB NUDT22 ACIN1
Column: 41467_2022_34042_MOESM6_ESM.xlsx-317_Overlap_targets-Unnamed_3
Caption: In order to identify functional target candidates involved in ovarian cancer progression, we integrated BUD**3**  Supplementary Data 3

Genes (129): PRPF4 SF3B4 SNRPA1 BCAS2 PPIL1 PPWD1 HNRNPR HNRNPA3 STEEP1 HNRNPA2B1 SNRPB SF3B3 HNRNPA1 SRRM1 XAB2 PTBP1 HNRNPK ISY1 SNRPC PRP4K CDC40 HNRNPA0 LSM2 NOSIP HNRNPU SF3A1 NFATC2IP ZMAT2 ACIN1 MAGOH PRPF6 SART1 SRSF3 FAM50A LSM4 SYNCRIP SMNDC1 PUF60 CWC15 HNRNPL IK HSPA4 SF3B2 DHX8 PPIG PRPF19 PQBP1 CD2BP2 DDX23 CHERP C9orf78 SLU7 HNRNPD PPIL2 MATR3 HNRNPF SRSF4 SNRNP27 PPIL3 LSM6 DDX46 HNRNPH1 PPIE PRPF31 SRSF9 PRPF8 RBM8A SNU13 SYF2 HNRNPUL1 SRSF12 LSM7 HNRNPDL SNRPF PRPF18 U2SURP RBM22 PRPF3 SNRNP40 CRNKL1 EFTUD2 SNRNP200 SNRPA PABPN1 PLRG1 SRSF1 BUD31 U2AF1 BUB3 SRSF6 HTRA2 HNRNPH3 SNRPB2 WBP11 SRSF7 WDR83 U2AF2 HSPA8 LSM3 HTATSF1 HNRNPC USP39 SNRPD1 DDX41 LSM8 SNRPD2 SRSF2 SF3B1 RBM17 CTNNBL1 HNRNPM SNRPG SNRNP70 YBX1 SRP54 PPIH SF3A3 PHF5A CACTIN SNRPE AQR SF3A2 CDC5L SNW1 SNRPD3 HSPA5 RBMX NAA38 TXNL4A
Column: 41467_2022_34042_MOESM4_ESM.xlsx-Differentially_expressed_SFs-Supplementary_Data_1_Differentially_expressed_splicing_factors_and_prognostic_analysis
Caption: survival-related splicing factors in serous ovarian cancer (SOC), we first analyzed the expression of **1**  Supplementary Data 1

Genes (37): RBM8A HNRNPA2B1 SRRM1 PRPF3 PABPN1 HNRNPH1 PPIH SRSF1 SNRNP27 HNRNPH3 SNRNP70 HNRNPA3 HNRNPA1 SNRPB SNRPF BUD31 SF3B1 PPIL1 TXNL4A SF3B4 HTATSF1 SNRPC LSM3 NAA38 MATR3 CHERP PRP4K SNRPG PUF60 YBX1 PPWD1 MAGOH SNRPD1 LSM4 LSM2 SRSF4 HNRNPDL
Column: 41467_2022_34042_MOESM4_ESM.xlsx-Prognostic_analysis-Supplementary_Data_1_Differentially_expressed_splicing_factors_and_prognostic_analysis
Caption: survival-related splicing factors in serous ovarian cancer (SOC), we first analyzed the expression of **1**  Supplementary Data 1

Paper: PMC9587234 (part 3 of 3)
